Paper: PMC9238225
Source: Rummagene, which extracts columns of genes from supplementary tables. Genes are given as human symbols even where the study used another organism, and not in the table's order.

Column: 12915_2022_1341_MOESM6_ESM.xlsx-DESeq2_Treatment_Age-Additional_File_6_Results_of_DESeq2_analyses_on_the_visual_gene_dataset; 12915_2022_1341_MOESM6_ESM.xlsx-DESeq2_Age_Treatment-Gene; 12915_2022_1341_MOESM8_ESM.xlsx-salmon_TMM_EXPR-Additional_File_8_Cross-normalized_expression_values_for_the_visual_gene_dataset_and_dn_dc_calculations_for_the_lens_crystallins
Caption: similar to the transcriptome-wide results (Additional file 1: Fig. S3). We found 111 genes (**6**)  Additional file 6. Results of DESeq2 Analyses on the visual gene dataset
Genes (142): ABCA4, AIPL1, ANXA2, ARR3, ARRB2, ASL, ATP8A2, AWAT2, BEST1, CABP1, CABP4, CACNA1F, CACNA2D4, CACNB2, CALM1, CDHR1, CIB2, CNGA1, CNGA3, CNGB1, CNGB3, CRABP1, CRX, CRYAA, CRYAB, CRYBA1, CRYBA2, CRYBA4, CRYBB1, CRYBB2, CRYBB3, CRYGA, CRYGB, CRYGC, CRYGD, CRYGN, CRYL1, CRYM, CRYZ, CRYZL1, CYP27C1, DEGS1, DHRS3, DYNLL1, EFHD1, ENO1, GAPDH, GAS6, GNA11, GNAQ, GNAT1, GNAT2, GNB1, GNB3, GNB5, GNGT1, GNGT2, GRK1, GRK7, GUCA1A, GUCA1B, GUCA1C, GUCY2D, GUCY2F, IHH, IMPG1, IMPG2, KERA, LRAT, MAFA, MERTK, MFGE8, MYO3A, MYO3B, MYO5A, MYO7A, MYO9A, NEURL1, NOTCH1, NR2E3, NRL, NXNL2, OTX2, PAX6, PCARE, PDC, PDCL, PDE6A, PDE6B, PDE6C, PDE6G, PDE6H, PGK1, PPEF2, PPP2R1A, PROM1, PRPH2, PTK2, RARA, RARB, RARG, RAX, RBP1, RBP3, RBP4, RCVRN, RDH10, RDH11, RDH13, RDH14, RDH5, RDH8, REEP6, RGR, RGS11, RGS16, RGS9, RGS9BP, RLBP1, ROM1, RORB, RP1, RP1L1, RP2, RPE65, RPGRIP1, RRH, RS1, SAG, SIX3, SIX6, SLC24A1, SLC24A2, SLITRK6, SRC, STAT3, STRA6, THRA, THRB, TRIB2, UNC119, USH1C

Column: 12915_2022_1341_MOESM6_ESM.xlsx-Phototransduction_Genes-Unnamed_1
Caption: similar to the transcriptome-wide results (Additional file 1: Fig. S3). We found 111 genes (**6**)  Additional file 6. Results of DESeq2 Analyses on the visual gene dataset
Genes (23): ARR3, CNGA1, CNGA3, CNGB1, CNGB3, GNAT1, GNAT2, GNB3, GNB5, GNGT1, GNGT2, GRK1, GRK7, GUCA1B, PDE6A, PDE6B, PDE6C, PDE6H, RCVRN, RGS9, SAG, SLC24A1, SLC24A2

Column: 12915_2022_1341_MOESM5_ESM.xlsx-Sheet1-Additional_File_5_Description_of_genes_included_in_the_visual_gene_dataset
Caption: visual genes expressed in the eye (for details, see the “Methods” section, Additional file **5**)  Additional file 5. Description of genes included in the visual gene dataset
Genes (138): ABCA4, AIPL1, ANXA2, ARR3, ARRB2, ATP8A2, AWAT2, BEST1, CABP1, CABP4, CACNA1F, CACNA2D4, CACNB2, CALM1, CDHR1, CIB2, CNGA1, CNGA3, CNGB1, CNGB3, CRABP1, CRYAA, CRYAB, CRYBA1, CRYBA2, CRYBA4, CRYBB1, CRYBB2, CRYBB3, CRYGA, CRYGB, CRYGC, CRYGD, CRYGN, CRYL1, CRYM, CRYZ, CRYZL1, CYP27C1, DEGS1, DHRS3, DYNLL1, EFHD1, ENO1, FAM161A, GAPDH, GAS6, GNA11, GNAQ, GNAT1, GNAT2, GNB1, GNB3, GNB5, GNGT1, GNGT2, GRK1, GRK7, GUCA1A, GUCA1B, GUCA1C, GUCY2D, GUCY2F, IHH, IMPG1, IMPG2, KERA, LRAT, MAFA, MERTK, MFGE8, MYO3A, MYO3B, MYO5A, MYO7A, MYO9A, NOTCH1, NR2E3, NRL, NXNL2, OTX2, PAX6, PDC, PDCL, PDE6A, PDE6B, PDE6C, PDE6G, PDE6H, PGK1, PPEF2, PPP2R1A, PROM1, PRPH2, RARA, RARB, RARG, RAX, RBP1, RBP3, RBP4, RCVRN, RDH10, RDH11, RDH13, RDH14, RDH5, RDH8, REEP6, RGR, RGS11, RGS16, RGS9, RGS9BP, RLBP1, ROM1, RORB, RP1, RP1L1, RP2, RPE65, RPGRIP1, RRH, RS1, SAG, SIX3, SIX6, SLC24A1, SLC24A2, SLITRK6, SRC, STAT3, STRA6, THRA, THRB, TRIB2, UNC119, USH1C

Column: 12915_2022_1341_MOESM8_ESM.xlsx-Crystallins-Unnamed_0; 12915_2022_1341_MOESM8_ESM.xlsx-Table-Unnamed_0
Caption: known frog taxon-specific crystallins (Additional file 1: Fig. S10 and Table S3, Additional file **8**)  Additional file 8. Cross-normalized expression values for the visual gene dataset and dn/dc calculations for the lens crystallins
Genes (14): CRYAA, CRYAB, CRYBA1, CRYBA2, CRYBA4, CRYBB1, CRYBB2, CRYBB3, CRYGA, CRYGB, CRYGC, CRYGD, CRYGN, CRYZ
